Source: Rummagene, which extracts columns of genes from supplementary tables. Genes are given as human symbols even where the study used another organism, and not in the table's order.

Genes (29): MLH1, ADAM12, KIF6, KCNH8, DAW1, CPXM2, GALNT16, PDE4B, SVIL, DRC10, TRIM2, APBB2, COL11A1, RAPGEF5, JCAD, ARFIP1, NSG1, LHPP, NTN4, EFNA1, ESR1, NRXN3, SPTLC2, TMC7, MOV10L1, SPTBN1, STK40, SLC35F3, SLC24A4
Column: ajas-29-1-36.nxml--Gene_name
Caption: additive model. It demonstrates that allele frequency can be predicted via the SNP effect. **Table 2**  Highly selective SNPs with any p-value <0.001 (top 1% SNPs) in the analysis of milk yield, fat and protein phenotypes and the genes containing it1KCNH8DAW1PDE4BSTK40COL11A1EFNA1RAPGEF5NTN4MOV10L1NSG1APBB2ESR1GALNTL1SPTLC2NRXN3SPTBN1JCADSVILACSTRIM2ARFIP1IQCDSLC24A4MLH1KIF6TMC7CPXM2ADAM12LHPPSLC35F3

Paper: PMC4698687
